Gene lists read by software from the paper's tables and supplementary files (Rummagene). Names were converted to human gene symbols, whatever the organism studied; row order is not kept.

Genes (8): LY96, PF4V1, GNLY, GAPDH, GBP1, FGL2, TMX4, USP33
Column: etm-13-05-1681.nxml--Gene
Caption: selected from the differentially expressed genes identified. Following the design and synthesis of primers (**Table II**)  Quantitiative polymerase chain reaction primer sequences and size of products (bp)TMX4FGL2GNLYPF4V1USP33GAPDHGBP1LY96

Paper: PMC5443264
